Source: Rummagene, which extracts columns of genes from supplementary tables. Genes are given as human symbols even where the study used another organism, and not in the table's order.

Genes (158): A1BG, A2M, ACTA1, AFP, AHCY, AHSG, ALDOB, ALPL, AMBP, APOA1, APOA2, APOA4, APOC3, APOD, APOE, APOH, ARHGDIA, ARHGDIB, B2M, B4GALT1, B4GAT1, BASP1, BLVRB, C1QA, C1QB, C1S, C6, C9, CA2, CAP1, CD14, CDH5, CDH6, CFD, CFL1, CHIA, CKM, CLEC3B, CLIC1, CLU, CNTN1, COL1A1, COL1A2, COLEC11, COMP, CORO1A, COTL1, CPB2, CPN1, CST3, CTSL, CTSZ, DEF8, DMKN, EEF1A1, ENO1, F10, F11, F12, F5, F9, FAP, FERMT3, FETUB, FMOD, FN1, FSTL1, GAPDH, GDI1, GNPTG, GPI, GSN, GSTA1, GSTP1, H1-2, HABP2, HBB, HPX, HSP90AA1, HSPA2, HSPA5, IGF1, IGF2, IGF2R, IGFBP2, IGFBP3, IGFBP4, IGFBP5, IGFBP6, ILK, ITIH1, ITIH3, KLKB1, KRT79, LDHA, LDHB, LECT2, LGALS1, LOX, LUM, MARCKS, MBL2, MGP, MSN, MST1, MYL6, NCAM1, NHERF1, NUCB1, OGN, ORM1, PDIA3, PEBP1, PFN1, PGAM1, PGAM2, PGK1, PPIA, PRDX6, PROS1, PROZ, RAP1B, RBP4, RGS10, RNASE4, RSU1, SBSN, SCN2A, SELENOP, SERPINA1, SERPINA5, SERPINA6, SERPINA7, SERPINC1, SERPINF1, SERPINF2, SERPINH1, SPP2, STIP1, TAGLN2, TG, THBS2, THBS4, TIE1, TKT, TMSB4X, TPI1, TPM3, TTR, TUBB, UBE2V2, VASP, VIM, WDR1, YWHAB, YWHAE, YWHAQ, YWHAZ
Column: 12951_2018_394_MOESM2_ESM.xlsx-Table_S1-Entry
Caption: the protein corona was quantified and characterized using label-free nano-LC/MS–MS, which resulted in approximately 17**2**  Additional file 2: Table S1. The list of identified PSNPs corona proteins using LC-MS/MS after 10 and/or 30 min incubation in DMEM+

Paper: PMC6138932
